Gene lists read by software from the paper's tables and supplementary files (Rummagene). Names were converted to human gene symbols, whatever the organism studied; row order is not kept.

Genes (6): HPRT1, ZBTB35, SUZ12, UXT, SDHA, RPS9
Column: 41598_2022_Article_17069.nxml--geNorm
Caption: obtained results, together with the comprehensive ranking of tested RGs, is presented in Table **1**  The comprehensive ranking of candidate reference genes stability according to all tested algorithms. The ranking was generated using the geometric mean of the ranks0.419SUZ12ACTR1A0.484ZNF131HDAC10.521UXTSDHAHPRT1

Genes (7): CNOT11, ZBTB35, SDHA, HDAC1, HPRT1, SUZ12, ACTR1A
Column: 41598_2022_Article_17069.nxml--BestKeeper

Genes (7): UXT, SUZ12, SDHA, HDAC1, ZBTB35, RPS9, HPRT1
Column: 41598_2022_Article_17069.nxml--Comprehensive_ranking

Genes (7): CNOT11, ZBTB35, HPRT1, HDAC1, RPL19, UXT, SUZ12
Column: 41598_2022_Article_17069.nxml--Unnamed_7

Genes (7): HPRT1, UXT, ZBTB35, ACTR1A, HDAC1, SUZ12, SDHA
Column: 41598_2022_Article_17069.nxml--Unnamed_9

Paper: PMC9325760
